Gene lists read by software from the paper's tables and supplementary files (Rummagene). Names were converted to human gene symbols, whatever the organism studied; row order is not kept.

Genes (16): ABCA13, ACP7, CPT2, FAS, GAPDH, GKN1, IL17C, IL6, MX2, MYH2, MYH4, MYH7, SCD, SLC26A3, SLC26A9, UCP2
Column: msystems.01557-24-s0001.docx-0-Genes

Paper: PMC12013263
